Paper: PMC9474679
Source: Rummagene, which extracts columns of genes from supplementary tables. Genes are given as human symbols even where the study used another organism, and not in the table's order.

Column: v1.xml-Table_1-Symbol
Genes (30): AKR1B10 AKR1B15 ANGPTL4 BLNK CCL20 CD163L1 COL4A1 COL4A2 CSF2 CSF3 EGR2 ETV5 IL1R2 KRT15 LOXL4 MRGPRX3 NFE2 NR4A2 P2RY6 PODNL1 SAMSN1 SCD SH2D2A SLC43A3 SLC7A2 SLCO4A1 TJP3 TMPRSS13 WNT4 WNT6

Column: v1.xml-Table_2-Gene_ID
Genes (34): ACTN1 ADGRF1 ALDH3A1 AMN APLN CADM4 CBR3 COL4A1 COL4A2 COL6A2 COTL1 DCBLD2 DHRS3 DKK1 EFS ELF3 EPHB3 FAP FN1 GJC1 GNAL GSR INHBA MMP1 NOXA1 PGD PLOD2 PTPRS THBS1 TMEM37 TMEM63C TRPV4 VEGFC WNT2B
